Paper: PMC7376149
Gene lists read by software from the paper's tables and supplementary files (Rummagene). Names were converted to human gene symbols, whatever the organism studied; row order is not kept.

Column: 41598_2020_Article_68848.nxml--GENE
Caption: We first obtained genetic data for LTL from the ENGAGE Telomere Consortium**2**  Summary information of instrumental variables for LTL and ALS in the European populationSETERTTERCZNF208NAF1ACYP2RTEL1OBFC1
Genes (6): ACYP2 NAF1 RTEL1 STN1 TERT ZNF208

Column: 41598_2020_68848_MOESM2_ESM.docx-0-GENE
Caption: studies proposed that telomerase inhibition could be a pathogenetic contributor to the neurodegeneration in AL**S1**  Supplementary Information 2
Genes (6): C9orf72 KIF5A SDR9C7 TBK1 TNIP1 UNC13A

Column: 41598_2020_68848_MOESM2_ESM.docx-2-GENE
Caption: studies proposed that telomerase inhibition could be a pathogenetic contributor to the neurodegeneration in AL**S1**  Supplementary Information 2
Genes (5): ACYP2 RTEL1 STN1 TERT ZNF208

Column: 41598_2020_68848_MOESM2_ESM.docx-3-GENE; 41598_2020_68848_MOESM2_ESM.docx-5-GENE
Caption: studies proposed that telomerase inhibition could be a pathogenetic contributor to the neurodegeneration in AL**S1**  Supplementary Information 2
Genes (7): NAF1 PARP1 POT1 RTEL1 STN1 TERT TINF2

Column: 41598_2020_68848_MOESM2_ESM.docx-4-GENE
Caption: studies proposed that telomerase inhibition could be a pathogenetic contributor to the neurodegeneration in AL**S1**  Supplementary Information 2
Genes (5): ACYP2 NAF1 RTEL1 TERT ZNF208

Column: 41598_2020_68848_MOESM2_ESM.docx-6-GENE
Caption: studies proposed that telomerase inhibition could be a pathogenetic contributor to the neurodegeneration in AL**S1**  Supplementary Information 2
Genes (150): ABCA1 ABCA10 ABCA8 ABCB11 ABCG8 ABO ADAM10 AFF1 AKR1C4 ALDH1A2 ANGPTL4 ANXA9 APOB APOC2 APOC4 APOE APOH ARL15 ASGR1 ATG7 BCL3 BRAP BRCA2 BTNL2 BUD13 CEACAM19 CELSR2 CETP CHLSN CMIP CMTM6 COBLL1 CPNE4 CPS1 CSNK1G3 CYP26A1 CYP7A1 DAGLB DNAH11 DNAJC13 DOCK6 DOCK7 DOK7 DR1 EFCAB13 EHBP1 EVI5 FADS1 FADS2 FAM117B FAM13A FRK FRMD5 GALNT2 GCKR GPAM GPIHBP1 GSK3B HBS1L HCAR1 HFE HLA-DQA1 HMGCR HNF4A ILRUN INSIG2 INSR JMJD1C KLF14 LDLR LIPC LIPG LPL MACO1 MADD MAFF MAMSTR MAP3K19 MARCHF8 MCM6 MET METTL25B MOGAT2 MPP3 MTARC1 MTMR3 MYLIP NAT2 NCAN NECTIN2 NLRC5 NPC1L1 NUP93 NYNRIN PABPC4 PAFAH1B2 PBRM1 PCNX3 PCSK9 PDXDC1 PEPD PINX1 PLEC PLTP PPARA PSKH1 PSORS1C1 PSRC1 PTPRJ PXK RASIP1 RBM5 RGS12 SBNO1 SCARB1 SH2B3 SLC17A3 SLC22A1 SLC22A2 SLC22A3 SLC39A8 SNX13 SP4 SPTY2D1 ST3GAL4 STARD3 SUGP1 TBL2 TECTB TIMD4 TMEM258 TOM1 TOMM40 TOP1 TRPS1 TSBP1 TTC39B TXNL4B UBE2L3 UBE3B UBXN2B UGT1A1 VEGFA VLDLR ZBTB42 ZHX3 ZNF335 ZNF646 ZNF664 ZPR1
